Paper: PMC8712843
Gene lists read by software from the paper's tables and supplementary files (Rummagene). Names were converted to human gene symbols, whatever the organism studied; row order is not kept.

Column: EHF2-8-5057-s001.docx-3-Non-syndromic_n_138_3
Caption: aetiology and reason for presentation are shown in Table 1 and Supporting Information, Table **S1**  Table S1. Aetiology of patients with infantile disease. Table S2. Prevalence of comorbidities by underlying diagnosis. Table S3. Use of genetic testing over time by underlying aaetiology. Table S4. Results of genetic testing in non‐syndromic and RASopathy patients. Table S5. Comparison of baseline demographics in Non‐syndromic patients according to genetic testing status. Table S6. Description of clinical characteristics and outcomes of patients with major arrhythmic cardiac events. Figure S1. Comorbidities according to aetiology in infantile HCM Figure S2. Genetic testing strategy in infantile HCM  Click here for additional data file
Genes (23): GAA MYH7 PTPN11 LAMP2 HRAS MYOM1 LZTR1 ACAD9 SHOC2 ACTN2 RIT1 MTO1 KRAS BSCL2 TPM1 ACTC1 TMEM70 AGK RAF1 XYLT2 MYBPC3 BRAF AGL
